Paper: PMC11788986
Gene lists read by software from the paper's tables and supplementary files (Rummagene). Names were converted to human gene symbols, whatever the organism studied; row order is not kept.

Column: am4c16595.nxml-Table_1-Unnamed_0
Genes (10): CCL23, IL10, IL13, IL17A, IL17F, IL2, IL22, IL4, IL5, IL6
